Paper: PMC12130542
Gene lists read by software from the paper's tables and supplementary files (Rummagene). Names were converted to human gene symbols, whatever the organism studied; row order is not kept.

Column: 41598_2025_2427_MOESM2_ESM.xlsx-Table_S1-Table_S1_Genes_identified_by_ROH_method
Genes (98): ABCC2, ACADVL, ACAP1, ACOD1, ASGR1, ASGR2, BCL6B, BIRC6, BMP2, BOP1, CATSPERQ, CCN4, CENPT, CLDN7, CLN5, CPN1, CRYL1, CTDNEP1, CUTC, CYC1, DDX28, DENND1A, DGAT1, DLG4, DNMBP, DPEP2, DPEP3, DUS2, DVL2, EDC4, EEF1AKMT1, ELP5, EMC2, ESRP2, FBXL3, FBXL6, GABARAP, GDAP2, GJA3, GJB2, GJB6, GPS2, GTF2A1, HGH1, HSF1, IFT88, IL17D, LATS2, LCAT, MAB21L1, MAF1, MCF2L2, MPHOSPH8, MROH1, MYCBP2, NBEA, NDRG1, NEURL4, NFATC3, NLGN2, NLRC4, NRN1L, PARP4, PCDHB13, PCDHB7, PHF23, PLA2G15, PLSCR3, PRMT7, PSKH1, PSMB10, PSPC1, SCRT1, SCX, SHARPIN, SLA, SLC12A4, SLC16A11, SLC16A13, SLC2A4, SLC52A1, SLC7A6, SLC7A6OS, SPAG17, TG, THAP11, TMEM256, TMEM95, TNK1, TSHR, TSNAXIP1, TTC27, WDR3, XPO4, YBX2, YIPF4, ZMYM2, ZMYM5

Column: 41598_2025_2427_MOESM2_ESM.xlsx-Table_S2-Table_S2_Genes_identifed_by_iHS_method
Genes (1265): AARS1, ABCC2, ABCE1, ABCF1, ABHD16A, ABHD4, ABLIM3, ABT1, ACADVL, ACAN, ACAP1, ACAP3, ACD, ACE, ACIN1, ACOD1, ACSF3, ADAM18, ADAM2, ADAM30, ADAM32, ADAM9, ADAMTSL3, ADCY9, ADD2, ADGRA2, ADGRD2, ADRB3, AEN, AFAP1L1, AGER, AGL, AGMAT, AGPAT1, AGRN, AGRP, AIDA, AIF1, AJUBA, AKAP12, AKAP9, ALDH18A1, ALDH2, ALOX12, ALOX12B, ALOX15, ALOX15B, ALOXE3, AMBN, AMPD1, AMTN, ANK1, ANKIB1, ANKRD2, ANKRD33B, ANKRD34C, ANKRD65, ANKS3, AP3M2, AP4B1, APOA4, APOA5, APOC3, APOM, APRT, AQP10, ARFIP1, ARHGAP19, ARHGAP24, ARHGEF15, ARHGEF37, ARIH2, ARL2, ARPC4, ARPC5L, ARRB2, ARSI, ARV1, ASGR1, ASGR2, ASH2L, ASTN2, ASZ1, ATAD3A, ATAT1, ATF6B, ATG2A, ATL3, ATP12A, ATP1A1, ATP1B2, ATP6V0D1, ATP8B2, ATRIP, ATXN1, AURKAIP1, AURKB, AVPI1, B3GALT6, B3GNT9, BACC1, BACE1, BAD, BAG6, BANF2, BANP, BATF2, BCAP29, BCL11B, BCL2A1, BCL2L15, BCL6B, BEGAIN, BFSP1, BICDL1, BICDL2, BIRC6, BLNK, BLOC1S2, BMS1, BNC1, BORCS6, BPTF, BRF2, BROX, BRPF1, BTBD1, BTN1A1, BTN2A2, BTNL2, BUD13, C10orf62, C14orf119, C14orf93, C16orf86, C16orf89, C16orf90, C17orf58, C1QBP, C1QTNF12, C1orf159, C1orf198, C2, C3orf62, C4orf51, C6orf136, C6orf15, CA5A, CABS1, CALML6, CAMK1, CAMK2A, CAMTA2, CAP2, CAPN1, CAPN2, CAPN8, CAPZA2, CARMIL1, CARMIL2, CASP9, CASQ2, CASR, CAV1, CAV2, CAV3, CBFA2T3, CBFB, CBLL1, CCDC12, CCDC152, CCDC170, CCDC185, CCDC42, CCDC47, CCDC51, CCDC71, CCDC85C, CCDC88B, CCHCR1, CCL28, CCN2, CCNJ, CCNK, CCNL2, CD101, CD2, CD68, CD74, CD79B, CD83, CD86, CDC14A, CDC25A, CDC42BPG, CDC42EP2, CDH1, CDH15, CDH24, CDH3, CDIP1, CDK10, CDK14, CDKN2AIP, CDSN, CDT1, CDX1, CEBPE, CELSR3, CENPC, CENPT, CEP164, CEP19, CEP95, CES2, CES3, CES4A, CFAP141, CFAP73, CFAP74, CFB, CFTR, CHD3, CHIC2, CHMP1A, CHRM3, CHRNA6, CHRNB1, CHRNB3, CHRNE, CHTOP, CHUK, CIAO2B, CIDEC, CILK1, CIMIP7, CLDN6, CLDN7, CLDN9, CLIC1, CLN5, CNIH4, CNNM1, CNTROB, COG4, COG5, COG8, CORO1B, CORO7, COX15, COX8A, CPAP, CPN1, CPNE7, CPNE9, CPTP, CRB2, CREB3L4, CREBBP, CRELD1, CRNN, CRTC2, CRYL1, CSDE1, CSF1R, CSGALNACT2, CSNK2B, CSPG5, CSTA, CTC1, CTCF, CTDNEP1, CTNND2, CTSH, CTTNBP2, CTU2, CUTC, CWF19L1, CYB561, CYB5B, CYB5D1, CYB5R4, CYBA, CYP46A1, CYP51A1, DAD1, DALRD3, DAP, DBNDD1, DCAF7, DCK, DCLRE1B, DCPH1, DCTD, DDAH2, DDHD2, DDI2, DDR1, DDX19A, DDX19B, DDX28, DDX39B, DDX42, DDX5, DDX54, DEF8, DEGS1, DEGS2, DEK, DENND1A, DENND2C, DENND4B, DERL2, DERPC, DET1, DHX16, DHX30, DHX33, DISC1, DISP1, DLD, DLG1, DLG4, DLK1, DNAH2, DNAJA3, DNAJC16, DNAJC4, DNASE1, DNMBP, DNTT, DPEP1, DPEP2, DPEP3, DPF2, DPH5, DPY30, DRC10, DRC4, DRC9, DSCAML1, DSTN, DTNBP1, DTX1, DTX3L, DUS2, DUS4L, DVL1, DVL2, DXO, DYNLT2B, DZANK1, E2F4, EAF2, EDC4, EDNRB, EEF1AKMT1, EFHC1, EFHD2, EFNB3, EGFL8, EGLN1, EHD1, EHMT2, EIF4A1, EIF4EBP1, ELMO3, ELOVL5, ELP5, ELP6, EML1, ENAM, ENKD1, ENO3, ENPP1, ENTPD1, ENTPD7, EPDR1, ERLIN1, ERLIN2, ERN1, ERP29, ESR1, ESRP2, ESRRA, EVL, EXOC3L1, EXOC8, EXOSC1, EXOSC6, EXTL2, EYA4, FA2H, FAH, FAM162A, FAM177B, FAM89A, FAM8A1, FANCA, FANCD2, FANCD2OS, FBLIM1, FBXL3, FBXL8, FBXO31, FBXO40, FBXO45, FBXO5, FBXO9, FCSK, FERMT3, FGF10, FGF11, FGF9, FGFR1, FHAD1, FHDC1, FHOD1, FKBPL, FLOT1, FLRT1, FMN2, FNDC10, FOXC2, FOXF1, FOXL1, FRAT1, FRAT2, FSAF1, FTSJ3, FXR2, FZD1, GABARAP, GABRD, GALNS, GATAD2B, GCM1, GDAP2, GFOD2, GH1, GHR, GINS4, GJA3, GJB2, GJB6, GLG1, GLIS2, GLTPD2, GLYR1, GMPR, GNL1, GNPAT, GNRHR, GOLGA1, GOLGA7, GOLGA7B, GOLIM4, GOT1, GOT1L1, GPANK1, GPAT4, GPHA2, GPR137, GPR22, GPR39, GPR88, GPS2, GPSM3, GPX1, GRM7, GRPEL2, GRSF1, GSTA4, GSX2, GTF2H4, GUCY2D, H1-1, H1-2, H1-4, H1-5, H1-6, H2AC6, H2BC1, H2BC11, H2BC15, H2BC3, H2BC5, H4C11, HAO2, HAS3, HAUS4, HAX1, HBP1, HCFC1R1, HCLS1, HDGFL3, HES4, HES7, HFE, HHIP, HHIPL1, HHIPL2, HIF1AN, HIPK1, HLA-DRA, HLA-DRB3, HMGCS1, HMGCS2, HMGN4, HMGXB3, HMOX2, HOGA1, HPSE2, HSD11B2, HSF4, HSPA1L, HSPBAP1, HTRA4, IER3, IFT38, IFT88, IGSF3, IHO1, IKBKB, IL17B, IL17C, IL17D, IL17RC, IL17RE, IL34, IL6R, ILDR1, ILF2, IMPDH2, INCA1, ING2, INTS11, INTS3, IP6K2, IQCB1, IRAK2, IRF8, ISG15, ISG20, JAGN1, JARID2, JCHAIN, JPH3, JTB, KAT14, KAT6A, KAZN, KCNAB3, KCNH6, KCNK4, KCTD12, KCTD19, KDM1B, KDM6B, KDR, KIAA1143, KIF13A, KIF15, KIF1C, KIF9, KIT, KLHDC4, KLHDC8B, KLHL17, KLHL18, KPLCE, KPNA1, KPRP, KRABD2, KRIT1, LAMA2, LAMB1, LAMB2, LAMB4, LATS2, LCAT, LCE3B, LCOR, LDHD, LELP1, LETM2, LHFPL4, LHX2, LHX5, LIMD2, LMCD1, LMLN, LNX1, LRCH3, LRP10, LRRC36, LRRC39, LRRD1, LSM1, LSM2, LTA, LTB, LTBP1, LURAP1L, LY6G5B, LY6G5C, LY6G6C, LY6G6D, LY6G6F, LYPD1, MAB21L3, MACROD1, MAGI3, MAN1A2, MAP3K3, MAP4K2, MAPK10, MARCHF10, MARCHF6, MARK2, MARVELD1, MATCAP1, MC1R, MCCD1, MDC1, MED11, MELTF, MEMO1, MEN1, MET, MFSD6L, MGME1, MGRN1, MIA3, MIB2, MICU2, MINAR1, MINK1, MIX23, MLKL, MMAA, MMP14, MMP23B, MMP25, MMS19, MND1, MOB1B, MORF4L1, MORN4, MOXD1, MPDU1, MPDZ, MPHOSPH8, MPIG6B, MRAP2, MRC2, MRPL20, MRPL46, MRPL49, MRPL52, MRPS11, MRPS18B, MRPS30, MSH5, MTERF1, MTHFS, MTHFSD, MTMR14, MTRF1L, MTSS2, MVD, MXRA8, MYCBP2, MYCT1, MYH10, MYL3, MYLIP, NAA25, NAA38, NAA40, NAA60, NAALADL1, NADK, NAGPA, NBEAL2, NCBP2AS2, NCKAP5, NCKIPSD, NCR3, NDEL1, NDST1, NDUFAF3, NDUFB8, NEK6, NELFE, NEU1, NEURL4, NFATC3, NFKBIL1, NGF, NHLH2, NHLRC1, NIM1K, NKX2-3, NKX6-3, NLGN2, NLRC3, NLRC4, NLRP1, NLRP12, NME6, NME8, NMRAL1, NNT, NOC2L, NOL3, NOTCH2, NOTCH4, NPR1, NR5A1, NR6A1, NRAS, NRCAM, NRM, NRN1L, NRROS, NRXN2, NSD3, NTN1, NTRK3, NUDT16L1, NUDT22, NUP153, NUP210L, NUP88, NVL, OAS1, ODAM, OGG1, OLFML2A, OLFML3, OPALIN, OR1F1, OR2C1, OSBPL11, OTUD4, OVOL2, OXA1L, OXTR, P4HTM, PABPN1L, PAFAH1B2, PAIP1, PAK2, PARD6A, PARP14, PARP4, PARP9, PAX2, PBX2, PCSK2, PCSK7, PCYOX1L, PCYT1A, PDE6A, PDGFRA, PDGFRB, PDIA5, PDPR, PECAM1, PELP1, PER1, PERM1, PET117, PFAS, PFKFB4, PGLYRP3, PGLYRP4, PHAF1, PHF23, PHGDH, PHTF1, PI4K2A, PIEZO1, PIGX, PIK3AP1, PIK3CG, PIK3R5, PIK3R6, PKD2L1, PLA2G15, PLAAT5, PLAT, PLBD2, PLCB3, PLD2, PLEKHA2, PLEKHG4, PLEKHM2, PLEKHN1, PLPBP, PLSCR3, PLXNB1, PNPLA8, POLA2, POLB, POLG2, POLQ, POLR2A, POLR3F, POU5F1, PPARGC1B, PPL, PPP1R10, PPP1R14B, PPP1R18, PPP2R5B, PPP6C, PPT2, PRDX5, PRKAR2A, PRKAR2B, PRKCZ, PRMT5, PRMT7, PRR3, PRRC2A, PRRT1, PRRT3, PSKH1, PSMB10, PSMB11, PSMB5, PSMB7, PSMC5, PSORS1C2, PSPC1, PTGFRN, PTH1R, PTPN11, PTPN13, PTPN22, PTPN23, PTPRCAP, PTPRK, PUSL1, PYGM, QARS1, QRICH1, RAB11FIP1, RAB13, RABEP1, RABGAP1, RAD18, RANBP10, RANGRF, RASAL1, RASGEF1A, RASGRF1, RASGRP2, RASGRP3, RBBP9, RBM19, RBM23, RBM24, RCOR2, REG4, REM2, RET, RFWD3, RGS17, RHOA, RIPOR1, RIPPLY2, RITA1, RMND1, RNASEK, RNF144B, RNF166, RNF167, RNF168, RNF17, RNF175, RNF212B, RNF214, RNF222, RNF223, RNF227, RNF5, ROGDI, ROPN1L, RPAIN, RPH3A, RPL26, RPP21, RPS6KA4, RPS6KB2, RPUSD3, RRBP1, RRP12, RSBN1, RTCA, RTL1, RUBCN, RUFY3, RWDD4, S100A1, S100A12, S100A13, S100A14, S100A16, S100A2, S100A3, S100A4, S100A5, S100A6, S100A8, S1PR1, SAC3D1, SAMD11, SAP18, SAPCD1, SASS6, SAT2, SCAI, SCAP, SCD, SCEL, SCGN, SCN4A, SCP2D1, SDF4, SDS, SDSL, SEC14L5, SEC23B, SEC31B, SEMA5B, SENP3, SENP5, SEPTIN12, SERPINI2, SETD2, SETD5, SF1, SF3B3, SFRP1, SFRP2, SFRP4, SFRP5, SFTA2, SH3GL3, SH3TC2, SHBG, SHISA5, SIDT2, SIK3, SIKE1, SKI, SKIC2, SLAIN1, SLC12A4, SLC12A8, SLC16A11, SLC16A13, SLC17A1, SLC17A3, SLC17A4, SLC18B1, SLC20A2, SLC22A11, SLC22A12, SLC22A15, SLC22A31, SLC24A3, SLC25A11, SLC25A20, SLC25A28, SLC25A29, SLC25A34, SLC25A35, SLC25A45, SLC25A47, SLC26A2, SLC26A3, SLC26A4, SLC26A6, SLC27A3, SLC2A4, SLC30A6, SLC30A7, SLC35A3, SLC35E2B, SLC35F5, SLC39A1, SLC44A4, SLC49A4, SLC51A, SLC6A7, SLC71A1, SLC7A5, SLC7A6, SLC7A6OS, SLC7A7, SLC7A8, SLC8B1, SLC9A5, SLIT1, SLX4, SMAD1, SMARCC1, SMARCD2, SMCO1, SMIM19, SMPD3, SMURF2, SNAI3, SNAPIN, SNTB2, SNX15, SNX4, SNX5, SOX15, SPAG17, SPAG7, SPAST, SPATA2L, SPDYC, SPEM1, SPEM2, SPEN, SPG7, SPINDOC, SPIRE2, SPRR4, SPRTN, SRD5A2, SRD5A3, SRGAP3, SRL, SSU72, SSUH2, ST3GAL2, ST7, STAP1, STAR, STMND1, STX7, STX8, STXBP5L, SULT1B1, SULT1E1, SUSD4, SYCP1, SYNE1, SYT6, SYVN1, TAAR2, TAAR5, TAAR8, TACC1, TACO1, TADA3, TAF1A, TAGLN, TANC2, TANGO6, TAS1R3, TATDN2, TBX15, TBX3, TBX5, TCAIM, TCF19, TCF25, TCOF1, TENM3, TENT5C, TERF2, TEX2, TFAP4, TFRC, TGFA, THAP11, THEMIS, THOC6, THUMPD3, TIGD3, TIGD4, TIGD6, TIGD7, TLL2, TLR2, TLR4, TLR5, TM2D2, TM4SF19, TM4SF5, TM6SF1, TM7SF2, TM9SF3, TMED3, TMED6, TMEM102, TMEM107, TMEM116, TMEM131L, TMEM14A, TMEM165, TMEM208, TMEM240, TMEM256, TMEM267, TMEM278, TMEM51, TMEM52, TMEM82, TMEM88, TMEM89, TMEM95, TMPRSS11A, TMPRSS11D, TMPRSS11E, TMPRSS11F, TNF, TNFRSF12A, TNFRSF18, TNFRSF4, TNFSF12, TNFSF13, TNK1, TNK2, TOPAZ1, TOX3, TP53, TP53BP2, TPCN1, TPM3, TPMT, TPPP3, TRADD, TRAFD1, TRAM2, TRAP1, TRAPPC1, TRAPPC11, TRAPPC2L, TREX1, TRIM2, TRIM33, TRIM38, TRIM39, TRIM45, TRIM67, TRMT13, TRPT1, TSHB, TSNAX, TSNAXIP1, TSPAN2, TTC13, TTC27, TTF2, TTLL10, TUBB, TUBB3, TYRP1, UBA6, UBALD1, UBAP2L, UBE2J2, UBN1, UBTD1, UBXN7, UCN2, UGT2A2, UQCRC1, UQCRFS1, USP19, USP4, UTP3, UTP4, VAC14, VAMP2, VANGL1, VARS1, VARS2, VASN, VEGFB, VIP, VMO1, VNN1, VNN2, VPS4A, VPS51, VPS9D1, VSTM2B, VTCN1, VWA1, VWA7, WARS1, WARS2, WDR25, WDR26, WDR3, WDR38, WDR49, WDR53, WDR59, WDR5B, WDR6, WHR1, WNT2, WNT8B, WRAP53, WWC2, XDH, XPO4, YBX2, YIPF4, YTHDC1, YY1, ZBBX, ZBTB12, ZBTB17, ZBTB2, ZBTB4, ZCCHC14, ZDHHC1, ZDHHC19, ZDHHC20, ZFP1, ZFP3, ZFP90, ZFPL1, ZFPM1, ZFTA, ZFYVE27, ZKSCAN7, ZMAT4, ZMYM2, ZMYM5, ZMYND15, ZNF148, ZNF174, ZNF184, ZNF197, ZNF205, ZNF213, ZNF232, ZNF248, ZNF25, ZNF276, ZNF331, ZNF35, ZNF391, ZNF445, ZNF518A, ZNF697, ZNF703, ZNF827, ZNHIT2, ZNRF1, ZPR1, ZSCAN10

Column: 41598_2025_2427_MOESM2_ESM.xlsx-Table_S3-Unnamed_1
Genes (72): ABCC2, ACADVL, ACAP1, ACOD1, ASGR1, ASGR2, BCL6B, BIRC6, CENPT, CLDN7, CLN5, CPN1, CRYL1, CTDNEP1, CUTC, DDX28, DENND1A, DLG4, DNMBP, DPEP2, DPEP3, DUS2, DVL2, EDC4, EEF1AKMT1, ELP5, ESRP2, FBXL3, GABARAP, GDAP2, GJA3, GJB2, GJB6, GPS2, IFT88, IL17D, LATS2, LCAT, MPHOSPH8, MYCBP2, NEURL4, NFATC3, NLGN2, NLRC4, NRN1L, PARP4, PHF23, PLA2G15, PLSCR3, PRMT7, PSKH1, PSMB10, PSPC1, SLC12A4, SLC16A11, SLC16A13, SLC2A4, SLC7A6, SLC7A6OS, SPAG17, THAP11, TMEM256, TMEM95, TNK1, TSNAXIP1, TTC27, WDR3, XPO4, YBX2, YIPF4, ZMYM2, ZMYM5
